Paper: PMC12686805 (part 1 of 6)
Gene lists read by software from the paper's tables and supplementary files (Rummagene). Names were converted to human gene symbols, whatever the organism studied; row order is not kept.

Column: Table6.xlsx-1-gene_symbol
Genes (746): AACS, AANAT, ABCA8, ABCF2, ABHD12, ACER2, ACKR2, ACO2, ACOT11, ACOT13, ACSL6, ACTA1, ACTC1, ACTR10, ACTR2, ACTR3, ACTR8, ADA2, ADGRF1, ADGRF4, ADH5, ADPRHL1, ADRB3, AGL, AHR, AHRR, AIMP1, AK6, AKAP1, ALDOA, ALOX12, AMD1, ANKK1, ANKRD13D, ANKRD37, ANXA6, ANXA7, ANXA8L1, AP3B1, APOO, AQP3, ARF4, ARL4D, ARL6, ARPC2, ARPC5L, ASCC2, ASCL4, ASTN2, ATG9B, ATP10B, ATP2A2, ATP5F1A, ATP5F1C, ATP5MC2, ATP5MJ, ATP6V0A2, ATP6V1E1, AVPR1A, B3GALT2, B3GALT6, BAG2, BAG3, BAMBI, BCAS2, BCKDK, BCL11A, BCL2L2, BHLHE40, BLK, BORCS8, BTLA, CA12, CA7, CAPZA1, CAPZA2, CARD14, CARS1, CBLC, CBY1, CCDC91, CCL19, CCL2, CCL24, CCL5, CCL8, CCNG1, CCR2, CCR4, CCR5, CCR6, CCT2, CCT5, CD2, CD28, CD3E, CD3G, CD48, CD6, CD79A, CD80, CDC27, CDH26, CDK5, CERS3, CFAP119, CFL2, CHCHD2, CHCHD3, CHORDC1, CHP1, CIMAP2, CINP, CKM, CLDN4, CLEC7A, CLIC6, CLVS2, CLXN, CMKLR2, CMPK1, CNIH1, CNNM1, CNST, COA8, COL19A1, COL25A1, COMMD8, COPB2, COPG1, COPS5, COX10, COX14, COX15, COX7A2L, CPEB4, CRACR2A, CREBL2, CSDE1, CSF2RA, CST6, CST7, CTCFL, CTSB, CTSD, CTSW, CUL4A, CUTA, CXCL8, CXXC4, CYCS, DBX2, DCAF13, DCBLD2, DDX1, DDX49, DESI1, DHRS2, DIAPH2, DMP1, DNAH8, DNAJB5, DNAJC11, DNAJC15, DNAJC21, DOK7, DPF1, DPH6, DTD2, DUOX2, DYNLRB2, DZIP1, EARS2, EDN2, EEA1, EEF1AKMT1, EEF1E1, EFR3A, EGLN3, EIF2S1, EIF2S2, EIF3A, EIF3I, EIF4A1, EIF4E, ELAVL2, ELF3, ELF5, ELFN1, ELMOD1, ELOB, ELOVL3, ENO1, ENTPD3, EPHA6, EPM2A, ERI2, ERMP1, ERN2, ESD, EVX1, EVX2, FA2H, FABP3, FAM111B, FAM151A, FAM180B, FAM240A, FAM25A, FAM3D, FAM78A, FAT2, FBL, FBXL22, FBXO40, FCGR2B, FCRL4, FIBP, FNDC9, FOXQ1, FRMD5, FRY, FUNDC2, G3BP1, GALNT6, GALNTL6, GBA1, GDAP2, GJA8, GJB4, GJB5, GJB6, GLIPR1, GLO1, GLRX3, GLTPD2, GNA15, GOLGA7B, GOLT1B, GPA33, GPN3, GPR171, GPR183, GPR84, GPR87, GPT2, GRHL1, GRHL3, GRIN1, GRK1, GSKIP, GTF2E1, GTF2F2, GTF3A, GTSF1, GZMK, HACD1, HAMP, HAND1, HAUS8, HAVCR1, HAX1, HCCS, HEATR5B, HERC3, HIGD1A, HIKESHI, HK2, HNRNPH2, HOXA13, HOXB13, HOXD12, HOXD13, HR, HTD2, HTR2A, HTR2B, ICOS, IDE, IFI27L2, IFITM10, IGSF1, IKZF3, IL12B, IL18, IL18BP, IL20RB, IL23R, IL2RA, IL36B, IL7R, IMMT, ING2, IPO7, IRAK4, ISCU, ITGB3, IVD, JAML, JCHAIN, KCNA2, KCNJ3, KCNMA1, KDELR2, KDM4C, KLHDC7A, KLHL41, KPNA6, KRT13, KRT15, KRT222, KRT24, KRT25, KRT27, KRT4, KRT5, KRT75, LACC1, LAMTOR2, LANCL1, LAPTM4B, LCK, LDHB, LGALS8, LHFPL4, LHX8, LIF, LIPN, LLPH, LNPK, LNX1, LOXL4, LPAR4, LPAR5, LPIN3, LPXN, LRRC2, LRRC26, LRRTM4, LSM12, LSMEM1, LY6D, LY6G6D, LYPD2, LYPLA1, LYZ, MAK16, MAL, MALL, MAPK6, MAT2A, MCUR1, MDFIC2, ME3, MEAK7, MED12L, MEMO1, MICOS13, MIF4GD, MILR1, MINDY3, MKLN1, MLX, MMAA, MPP7, MPZL2, MROH6, MRPL10, MRPL15, MRPL18, MRPL33, MRPL38, MRPL39, MRPL51, MRPS10, MRPS12, MRPS15, MRPS2, MRPS5, MRPS7, MRTO4, MS4A7, MSTN, MUSK, MYBPC1, MYC, MYH13, MYH3, MYL10, MYL4, MZT1, NACC2, NAGPA, NALF1, NCOA4, NDST4, NDUFA10, NDUFA12, NDUFA2, NDUFAB1, NDUFAF1, NDUFAF4, NDUFAF7, NDUFB10, NDUFB4, NDUFB5, NDUFB6, NDUFB8, NDUFC1, NDUFS3, NECTIN4, NELL1, NETO1, NEURL1, NFKBIZ, NFU1, NHLRC2, NHP2, NIFK, NIPAL4, NIPSNAP2, NLRC3, NMI, NMNAT3, NMUR2, NOAZFP, NOL10, NOP16, NPAS4, NQO1, NR4A3, NRDC, NRGN, NSF, NSMCE2, NT5DC3, NUDC, NUDCD2, NUDT22, OGDH, OLA1, OLR1, OPA3, OPCML, OSBPL1A, OST4, OVOL1, P2RX1, P2RY10, PARP3, PARP4, PCCB, PCMT1, PCYT1A, PDE1A, PDHB, PDLIM5, PDZK1IP1, PGAM1, PGK1, PGM3, PHKB, PI3, PIF1, PIGR, PIR, PIRT, PITPNB, PITX1, PITX2, PKP1, PLAU, PLCB1, PLEKHF1, PLEKHN1, PNMA2, PNO1, PNPLA1, POLL, POLR1C, POLR2F, POLR2K, PON2, POPDC2, POU2AF1, PPARG, PPARGC1A, PPARGC1B, PPFIA3, PPFIBP2, PPHLN1, PPIA, PPIL3, PPP1R36, PPP1R3A, PPP1R3G, PRELID3B, PRKAA2, PRKAR2A, PRKG2, PRPH, PRR13, PRSS22, PRSS27, PRXL2C, PSCA, PSMA2, PSMA3, PSMA4, PSMA6, PSMB5, PSMB6, PSMB7, PSMC2, PSMC4, PSMC6, PSMD11, PSMD12, PSMD6, PSMD7, PSMD8, PTGES3L, PTGR1, PTHLH, PTPRK, PTPRO, PTX3, PVRIG, RAB2A, RABEPK, RABGGTA, RAD54B, RALGAPA2, RAMAC, RANBP6, RAP1A, RAP1GDS1, RAPGEFL1, RBBP8NL, RBBP9, RBM38, RBP7, RDH10, RDH12, REEP3, REXO2, RGS18, RHEB, RIOK2, RNF14, RORB, RP2, RPP14, RPP25, RWDD4, S100A5, S1PR5, SAMD9L, SAMSN1, SAP18, SATB1, SBDS, SCAMP1, SCO1, SDR42E1, SDR9C7, SEC13, SEL1L3, SELE, SEM1, SEMA3D, SERF1A, SERF2, SERPINB5, SERPINB7, SFN, SGSM1, SH2D1A, SH3BGRL2, SH3GLB1, SHROOM1, SIAE, SIAH2, SIDT1, SIGLEC1, SIGLEC15, SIRT5, SIX1, SIX2, SKA2, SLAMF1, SLC14A1, SLC1A7, SLC22A3, SLC25A23, SLC25A3, SLC25A37, SLC25A4, SLC26A7, SLC35F6, SLC35G2, SLC39A7, SLC3A2, SLC51B, SLC5A7, SLC61A1, SLC7A11, SLC7A5, SLC7A8, SLC9A2, SLC9A4, SLIRP, SLK, SMCO4, SMDT1, SMIM14, SMIM30, SNRPC, SNRPE, SOCS4, SORBS1, SP6, SPEGNB, SPIRE2, SPTSSB, SRA1, SRP72, SRP9, SRXN1, ST14, ST6GALNAC1, STK26, STMP1, STT3B, STUM, STYK1, SUB1, SUCLA2, SVIP, SYNJ2BP, SYS1, SYT5, SYT8, SYTL1, TACR2, TACR3, TAF1B, TAF5L, TAF9, TALDO1, TASP1, TAX1BP1, TBX15, TCN2, TESC, TESK2, TFAP2A, TFAP2C, TFPI2, THAP12, TIGAR, TLCD2, TLR8, TM2D1, TMBIM1, TMED10, TMEM126A, TMEM131L, TMEM167A, TMEM183A, TMEM255A, TMEM64, TMEM79, TMLHE, TMPRSS4, TNFSF8, TNNC1, TNNI2, TNNT2, TNS4, TOMM20, TOMM22, TOMM40L, TP53I3, TPI1, TRAPPC11, TRAPPC13, TRAPPC2L, TRAPPC6B, TRIAP1, TRIM29, TRIM63, TRPM2, TRPM3, TRPV4, TSLIG3A, TSNAX, TSPAN15, TSTD1, TTC9, TTC9C, TTLL10, TUBB3, TVP23B, TWF1, UBA3, UBAC1, UBE2K, UBE2V2, UNC50, UPF3B, UPK1A, UPK1B, UPK2, UPK3A, UPK3BL2, UQCR10, UQCRC2, UQCRH, UROD, USP14, USP16, UTP14A, VAMP7, VARS1, VAV1, VDAC1, VDAC2, VMA12, VMO1, VPS13A, VPS26A, VSIG2, VTI1B, WDR46, XPNPEP1, YIPF5, ZC3H12A, ZC3H12D, ZC3H15, ZDHHC13, ZDHHC4, ZNF750, ZPLD1, ZSWIM5, ZW10

Column: Table6.xlsx-2-gene_symbol
Genes (1789): AASDHPPT, ABCA12, ABCA4, ABCF3, ABHD10, ABHD12B, ABHD13, ABHD18, ACAN, ACP2, ACSBG2, ACTL10, ACTL7A, ACTR3B, ADAMTS9, ADAMTSL1, ADCY8, ADGRA3, ADGRF3, ADGRG3, ADM, ADRA2A, ADSS2, AEN, AFF2, AFG1L, AGTR2, AHCYL2, AIRE, AKAIN1, AKAP7, AKAP8, AKNAD1, AKT2, ALDH1A2, ALDH3A2, ALDOC, ALG1, ALG13, ALKBH2, ALKBH4, ALOXE3, ALPI, ALPK1, ALX4, AMHR2, AMN1, AMPD1, AMPD2, AMZ1, AMZ2, ANAPC1, ANAPC2, ANGEL1, ANK1, ANK3, ANKH, ANKHD1, ANKRD16, ANKRD34B, ANKRD40CL, ANKRD42, ANKRD46, ANKRD55, ANKRD65, ANKZF1, ANO3, ANO5, AP5M1, AP5S1, APBA1, APBA2, APEX2, APPL2, AR, ARAF, ARF5, ARHGAP15, ARHGAP18, ARHGAP32, ARHGAP36, ARIH2, ARK2C, ARL6IP4, ARMCX5, ARSA, ARSB, ARSG, ARTN, ASB3, ASIC3, ASRGL1, ATAD2, ATAD2B, ATAD5, ATF1, ATG13, ATM, ATP11C, ATP13A1, ATP23, ATP2C1, ATP9B, ATR, B4GALNT2, BABAM1, BAG4, BAIAP3, BARD1, BARX2, BBOF1, BBS10, BBS2, BBS5, BBS9, BCL2, BCLAF1, BEAN1, BET1, BEX3, BEX4, BICC1, BIRC6, BLID, BLTP1, BLTP2, BMPR1B, BNC1, BRAF, BRMS1, BSDC1, BSN, BTAF1, BTBD16, BTBD19, BTBD6, BTBD8, BTN1A1, C1QTNF3, C2CD5, CA9, CABP5, CACNA1B, CACNB1, CACNG5, CACNG6, CACYBP, CADM4, CAMK1D, CAMK4, CAMLG, CAMTA1, CAPN12, CAPN3, CAPN7, CARM1, CASKIN1, CASP8AP2, CASP9, CASTOR2, CATSPERG, CBARP, CBX7, CCDC117, CCDC122, CCDC136, CCDC14, CCDC148, CCDC149, CCDC150, CCDC158, CCDC171, CCDC18, CCDC188, CCDC190, CCDC22, CCDC25, CCDC51, CCDC73, CCDC77, CCL25, CCN5, CCNB1IP1, CCNE1, CCNI, CCNJL, CCNQ, CCNT2, CCNYL1, CCPG1, CCT7, CCZ1, CD164, CD274, CD320, CD83, CDC16, CDC25B, CDC42EP4, CDH10, CDH20, CDH22, CDH23, CDK5RAP1, CDKL1, CDKL2, CDON, CEACAM20, CELF4, CENATAC, CEP126, CEP131, CEP135, CEP43, CEP57, CEP72, CEP78, CEP85L, CERS1, CERS4, CERS6, CFAP299, CFAP97, CHCHD7, CHD5, CHEK2, CHPF, CHRD, CHRM1, CHRNA2, CHRNB1, CHST4, CHST9, CILK1, CIT, CITED2, CKAP2, CLCA4, CLCN2, CLCN4, CLDN12, CLDN8, CLDND2, CLK1, CLK4, CLN3, CLP1, CMA1, CMIP, CMTR2, CNDP1, CNGA1, CNIH3, CNIH4, CNKSR2, CNNM4, CNTF, CNTN5, CNTNAP1, CNTNAP2, CNTNAP4, COA1, COA7, COASY, COCH, COG3, COPRS, COX18, COX19, COX6A2, CPED1, CPSF4, CPXM2, CRCP, CREG2, CRHBP, CRISPLD1, CRY2, CRYGS, CSMD2, CSNK2B, CSPP1, CSTF3, CTBS, CTNNA3, CTPS2, CTR9, CWC22, CXCL12, CYB5B, CYB5R1, CYB5R5, CYLD, CYS1, CYSLTR2, DAB1, DBF4, DBF4B, DBNDD1, DBR1, DCAF1, DCAF10, DCAF17, DCAF4, DCLK2, DCPH1, DCUN1D3, DDB2, DDI2, DDIT3, DDRGK1, DDX11, DDX25, DDX28, DDX31, DDX3X, DDX41, DDX43, DDX51, DDX56, DDX6, DEFB109B, DEPDC5, DERL1, DFFB, DGKI, DGUOK, DHFR, DHRS1, DHRS9, DHX15, DHX29, DHX34, DHX57, DKC1, DKK2, DLG3, DLGAP1, DLX5, DLX6, DMXL1, DNAAF4, DNAH17, DNAJB14, DNAJC10, DNAJC16, DNAJC17, DNAJC9, DNMT3B, DNPEP, DOCK7, DOK5, DONSON, DPH2, DPY19L1, DPY19L4, DPYSL4, DPYSL5, DRAXIN, DRG2, DRP2, DSC3, DSN1, DUS2, DUS4L, DUSP11, DUSP12, DUSP16, DVL1, DZIP3, EBF2, ECHDC2, ECPAS, ECT2L, EDA, EDRF1, EEF1B2, EEF1G, EEFSEC, EEIG1, EFCAB13, EFHC2, EFHD1, EFL1, EFNA3, EFNA4, EHBP1, EID3, EIF2AK1, EIF3F, EIF3G, EIF4A2, EIF5, EIF5A2, ELAVL3, ELAVL4, ELFN2, ELMOD2, ELOF1, ELOVL7, ELP2, ELP5, EML5, EMX2, ENPP6, ENTPD2, ENTREP2, EPB42, EPG5, EPHA8, EPHB2, EPHB6, EPM2AIP1, EPYC, ERC2, ERCC2, ERCC6, ERGIC3, ERI1, ERICH4, ESCO1, ESR1, ETAA1, ETNK1, ETV4, EVA1C, EVI5, EXD1, EXD2, EXD3, EXOG, EXOSC3, FAF2, FAIM, FAIM2, FAM171B, FAM184A, FAM185A, FAM186A, FAM186B, FAM199X, FAM227B, FAM229A, FAM241A, FAM76B, FAM8A1, FAM91A1, FANCA, FANCC, FANCD2, FASTKD3, FAU, FBF1, FBLN1, FBXL13, FBXO10, FBXO16, FBXO17, FBXO22, FBXO24, FBXO3, FBXO42, FBXO45, FBXW12, FBXW9, FCHO2, FER1L5, FGD4, FGF12, FGF14, FGF9, FHIP1B, FHIT, FIGN, FLNB, FMNL2, FN3K, FOXC1, FOXL2, FRMPD1, FRMPD3, FRRS1L, FSD1, FSHR, FUBP3, FUNDC1, FUZ, G2E3, GABARAP, GABARAPL1, GABRA1, GABRB1, GABRG1, GABRQ, GADD45A, GAL3ST3, GALC, GALNT11, GALNT14, GALNT16, GALNT17, GALNT7, GALNT8, GANAB, GANC, GAP43, GAREM1, GAREM2, GAS2L3, GATC, GBX1, GCC2, GCFC2, GCNT1, GDAP1L1, GDF1, GDF10, GDF7, GDF9, GDPD1, GEN1, GFI1B, GFM2, GFRA4, GGACT, GGN, GGNBP2, GHDC, GIPR, GJA10, GJC3, GLE1, GLIS3, GLMN, GLT1D1, GLT8D1, GMPPA, GMPR, GNAZ, GNG13, GNG4, GOLGA1, GOLGA3, GOLGB1, GOLM1, GOSR1, GPAT2, GPATCH3, GPBP1L1, GPCPD1, GPHB5, GPIHBP1, GPR108, GPR137C, GPR150, GPR162, GPR19, GPR21, GPR37, GPR37L1, GPRASP1, GPRC5B, GPX7, GRAMD1B, GRAMD2B, GREB1L, GREM2, GRIA2, GRIK1, GRIK3, GRIK4, GRIN2D, GRIP1, GRK4, GRK7, GRM4, GRM5, GRM7, GRM8, GRPR, GTF2A1, GTF3C4, GTPBP10, GUF1, GVQW3, H1-1, H4C6, HARS2, HAS1, HAUS1, HAUS3, HCRT, HDAC4, HDC, HEATR1, HELB, HEMGN, HEMK2, HERC1, HERC4, HERPUD1, HEXD, HEY2, HFM1, HIPK3, HMGA2, HMGN3, HMOX2, HNRNPA2B1, HNRNPH1, HNRNPH3, HOMEZ, HOXC6, HOXC8, HOXC9, HOXD1, HPCAL4, HPF1, HPGDS, HPS5, HRK, HS1BP3, HS2ST1, HSD17B8, HSF2, HSPA14, HSPBAP1, HTR1F, HTR2C, HTR3B, HTRA4, HUS1, HUWE1, HYAL1, HYAL3, IFNE, IFRD2, IFT172, IFT70A, IFT74, IGDCC3, IGSF22, IGSF9B, IKBKE, IKZF4, IKZF5, IL11, IL15RA, IL17D, IL17RB, IL1RAPL2, IMPACT, ING5, INHA, INIP, INSR, INSRR, INTS11, INTS2, INTS8, INTU, IPO4, IPPK, IQCB1, IQCH, IQSEC2, IRAK3, IREB2, IRS1, IRS2, ISCA1, ISLR2, ISOC1, ITCH, ITGA10, ITPR2, ITPRID2, JADE2, KATNAL2, KBTBD2, KCMF1, KCNA4, KCNAB1, KCNC4, KCND1, KCNH1, KCNH3, KCNIP4, KCNJ16, KCNJ2, KCNJ4, KCNJ9, KCNK17, KCNK2, KCNN2, KCNQ2, KCTD21, KCTD7, KCTD8, KDELR1, KDM6A, KDM8, KEAP1, KIAA0586, KIAA1671, KIAA1755, KIF20B, KIF27, KIF2A, KLC4, KLF12, KLHDC2, KLHDC3, KLHDC4, KLHDC7B, KLHL13, KLHL33, KLK10, KLK11, KNOP1, KPNA5, KRIT1, KRT12, KRT83, KRTCAP2, L1CAM, L3HYPDH, L3MBTL3, L3MBTL4, LAMB4, LARS2, LCNL1, LCTL, LDOC1, LEKR1, LGI2, LGR4, LHFPL1, LIG3, LIN37, LIN54, LIN7A, LINGO1, LIPT1, LMAN2L, LMBR1L, LMTK3, LONRF2, LRATD2, LRFN1, LRFN2, LRR1, LRRC3, LRRC32, LRRC3B, LRRTM3, LRTM3, LSM10, LTC4S, LYAR, LYSMD3, LYST, LZTS3, MACC1, MAD2L1, MAGEE2, MAGOH, MAMDC4, MAMSTR, MAN1A2, MANEAL, MAP1LC3C, MAP2K4, MAP3K21, MAP6D1, MAP9, MAPDA, MAPK11, MAPK8, MAPK8IP2, MARCHF5, MARCHF8, MAS1, MATCAP2, MATR3, MBD3L1, MBD4, MBLAC2, MBTD1, MBTPS2, MCF2L, MCHR1, MCM9, MCMBP, MDC1, MDN1, MED12, MED20, MED23, MED4, MED6, MEF2B, MEGF10, MEI1, MEIS3, MELTF, MESD, METTL13, METTL14, METTL18, METTL21A, METTL22, METTL25, METTL4, METTL5, MFAP3L, MFSD6L, MGAT4C, MIA3, MICU3, MIEF1, MIER3, MINAR1, MINAR2, MINDY4, MIOS, MIPEP, MIXL1, MKS1, MLH3, MMP17, MMS22L, MN1, MOCOS, MOCS3, MORN1, MOS, MOSMO, MPP2, MPPED1, MRE11, MRNIP, MRPL1, MRPL21, MRPL37, MRPL57, MRPS23, MRPS27, MSH5, MSI2, MSRB2, MSX1, MTA3, MTBP, MTCL1, MTERF3, MTG2, MTHFD1L, MTHFR, MTHFSD, MTIF2, MTIF3, MTM1, MTMR4, MTMR7, MTPN, MTX3, MUC15, MUC16, MVB12A, MXI1, MYBBP1A, MYBL1, MYBPHL, MYCBP2, MYH7, MYH7B, MYO16, MYOM3, MYOT, N4BP2, N4BP2L1, NAA16, NAA35, NAA50, NAA60, NAALADL1, NACAD, NAF1, NALCN, NANOS3, NANP, NAP1L1, NAP1L2, NAP1L3, NAP1L5, NAPG, NARS2, NAT10, NAT9, NBR1, NCAPH2, NCBP1, NCKAP1, NCOA7, NDC1, NDRG1, NDST2, NDST3, NDUFAF6, NEDD1, NEDD4, NEIL2, NEK4, NEK8, NELFE, NEMP1, NEURL3, NFIC, NFKBID, NFKBIL1, NFXL1, NGF, NHEJ1, NIM1K, NIPAL3, NKAIN2, NKAIN4, NKAP, NKAPL, NLE1, NLN, NMB, NMNAT1, NMS, NMT2, NOA1, NOC2L, NOC3L, NOL7, NOL9, NOM1, NOP53, NOP58, NPAT, NPBWR1, NPHP3, NPHS2, NPM2, NPRL2, NPRL3, NR6A1, NRBF2, NRIP1, NRXN2, NRXN3, NSUN4, NSUN5, NSUN6, NTAQ1, NTN1, NTRK3, NTSR1, NUCLEOLIN, NUDT11, NUDT13, NUDT4, NUDT5, NUDT7, NUFIP1, NUP153, NUP155, NUP43, NXPH1, OARD1, OBSCN, OCIAD2, ODF2L, OGDHL, OGT, OLFM2, OPLAH, OPRD1, OSBPL10, OSGEPL1, OTOS, OTUD4, OTULINL, OXA1L, OXSR1, PABPC4, PABPC4L, PAICS, PAK1IP1, PALB2, PAPOLG, PARL, PARP2, PATL1, PAX2, PBRM1, PCBP2, PCBP3, PCDH15, PCF11, PCGF5, PCNX1, PCNX2, PCYT1B, PDCD2L, PDCD5, PDE11A, PDE4A, PDE4C, PDIK1L, PDS5A, PDSS2, PDZD8, PEBP4, PELO, PER2, PERM1, PEX16, PEX26, PFAS, PFDN5, PGBD1, PGBD5, PHACTR3, PHF24, PHF6, PHGDH, PHPT1, PHYKPL, PIANP, PIBF1, PIGH, PIGK, PIGL, PIK3R1, PIK3R4, PIKFYVE, PIM1, PINX1, PKD1L1, PKD1L3, PKNOX1, PKP2, PLA2G12A, PLAAT1, PLAGL1, PLCG2, PLCH1, PLCL2, PLD3, PLD5, PLEK2, PLEKHA1, PLEKHA7, PLEKHB1, PLEKHG3, PLEKHG7, PLEKHS1, PLIN2, PLPPR2, PLRG1, PMEL, PMPCA, PMS2, PMVK, PNPLA4, PNPLA8, POLDIP2, POLG2, POLI, POLN, POLQ, POLR1B, POLR1F, POLR2D, POLR3A, POLR3F, POMGNT2, POMK, POMT1, POP1, PPP1R21, PPP1R3F, PPP2R2C, PPP4R4, PPRC1, PPT2, PPWD1, PRDM10, PRDM8, PRELID3A, PRIM1, PRIM2, PRIMPOL, PRKCSH, PRKDC, PRMT9, PROCR, PROKR1, PROSER3, PRPSAP2, PRR22, PRR32, PRR36, PRR5, PRSS53, PRSS56, PSD3, PSMD3, PSMF1, PSMG3, PSMG4, PTCD2, PTCHD4, PTGDR, PTGR3, PTH1R, PTN, PTPDC1, PTPN2, PTPN5, PTPRT, PTPRZ1, PURA, PXYLP1, RAB24, RAB3GAP1, RAB9B, RACK1, RAD21L1, RAD23A, RAD51B, RAD51D, RADX, RAF1, RANBP2, RAPGEF6, RASAL1, RASD2, RASGEF1A, RASL10A, RASSF6, RAX2, RBFOX3, RBL1, RBM19, RBM39, RBM45, RBMX2, RCAN2, RCC1L, RCE1, RECQL, RECQL5, REL, RETREG1, RETREG3, RFC1, RFC2, RFC4, RFT1, RFWD3, RFX8, RGL3, RGS4, RGS7, RGS9, RGSL1, RHBDL1, RHEBL1, RHPN2, RIC8A, RIMBP2, RIPOR3, RMDN2, RMI1, RMND5A, RNASE12, RNF103, RNF112, RNF123, RNF149, RNF212B, RNF217, RNF26, RNF43, RPAP3, RPF1, RPL10A, RPL11, RPL12, RPL13, RPL13A, RPL14, RPL17, RPL18, RPL19, RPL21, RPL22, RPL23, RPL24, RPL26, RPL27, RPL27A, RPL29, RPL30, RPL31, RPL32, RPL34, RPL35, RPL35A, RPL36, RPL37, RPL38, RPL4, RPL5, RPL6, RPL7, RPL7A, RPL8, RPL9, RPLP2, RPRM, RPS11, RPS12, RPS13, RPS14, RPS15, RPS15A, RPS16, RPS17, RPS18, RPS19, RPS20, RPS21, RPS23, RPS24, RPS25, RPS27, RPS27A, RPS28, RPS29, RPS3, RPS3A, RPS4X, RPS5, RPS6, RPS6KA6, RPS6KB1, RPS6KB2, RPS7, RPS8, RPS9, RPUSD2, RPUSD4, RRH, RRN3, RRP1, RSKR, RSPH3, RSPO1, RSPO3, RSPRY1, RTP4, RUNDC3B, RUSF1, RWDD2A, RWDD2B, RWDD3, RXFP1, RXYLT1, SACK1C, SAG, SALL3, SAMD13, SARAF, SARS2, SBSN, SCAP, SCAPER, SCFD2, SCML1, SCML4, SCN1A, SCN2B, SCN4B, SCN5A, SCYL1, SDR39U1, SEC24C, SEC61A2, SELENOH, SEMA4B, SEMA4D, SEMA5B, SENP6, SENP8, SEPTIN3, SERBP1, SERINC1, SERPINB12, SERPINB6, SESN1, SETD2, SETD4, SETD6, SETD9, SF3B1, SFMBT2, SFR1, SFT2D2, SGK3, SGPL1, SGTA, SH3BP2, SHC2, SHISAL1, SHPRH, SIDT2, SLC10A5, SLC16A8, SLC22A13, SLC22A4, SLC22A5, SLC24A2, SLC24A5, SLC25A21, SLC25A26, SLC25A27, SLC25A32, SLC25A41, SLC26A5, SLC28A3, SLC2A11, SLC35A5, SLC35B3, SLC35F3, SLC39A9, SLC44A5, SLC45A4, SLC47A1, SLC47A2, SLC4A11, SLC4A8, SLC5A3, SLC60A2, SLC6A15, SLC9B2, SLCO1C1, SLCO4A1, SLFN14, SLITRK5, SLX4IP, SMAD3, SMARCA5, SMC1A, SMC1B, SMCHD1, SMG9, SMPD4, SMYD5, SNAPC5, SNF8, SNRPA, SNRPD2, SNTG1, SNX13, SNX5, SOCS2, SOCS6, SOS1, SP7, SPACA1, SPACA6, SPAG4, SPAST, SPATA13, SPATA17, SPATA20, SPATA24, SPATA46, SPDL1, SPG11, SPHK1, SPIDR, SPINK2, SPINK7, SPIRE1, SPO11, SPOCK1, SPRED3, SPRYD4, SPSB2, SPTY2D1, SRBD1, SRP68, SRPRA, SRRM2, SRSF12, SRSF2, SSTR2, SSUH2, SSX2IP, ST3GAL3, ST6GAL2, ST7, ST7L, STAR, STARD6, STARD7, STAT3, STAT4, STK32A, STK36, STN1, STPG3, STRA6, STUB1, STX17, STX18, STX5, STX8, STYX, SUPT3H, SUPT5H, SUPV3L1, SURF6, SUV39H2, SUZ12, SV2A, SYBU, SYCE1, SYCP2L, SYN3, SYNE4, SYNGR1, SYNJ2, SYT2, SYT3, SYT9, SYTL4, TAB1, TAB3, TAC3, TACO1, TACR1, TADA2A, TAFA4, TAGLN3, TANGO6, TAP2, TARS3, TATDN3, TBC1D13, TBC1D14, TBC1D15, TBC1D24, TBC1D31, TBCD, TBX10, TCEAL3, TCEAL5, TCEAL6, TCEAL8, TCF23, TCF7L2, TCTN3, TDP2, TDRD12, TDRD7, TENM1, TERF1, TERT, TEX15, TEX22, TEX52, TEX9, TFAM, TFAP4, THAP10, THAP2, THAP7, THAP9, THBS4, THEM5, THNSL1, THRAP3, THRB, THUMPD1, TICAM2, TIFA, TIGD6, TIMELESS, TIMM21, TIMM44, TIPRL, TLCD3B, TLCD5, TLL2, TM4SF18, TM9SF2, TM9SF4, TMC2, TMED4, TMEM106B, TMEM121, TMEM128, TMEM129, TMEM131, TMEM141, TMEM147, TMEM151A, TMEM158, TMEM167B, TMEM17, TMEM178B, TMEM179B, TMEM18, TMEM181, TMEM186, TMEM192, TMEM200C, TMEM219, TMEM221, TMEM242, TMEM266, TMEM267, TMEM38B, TMEM39A, TMEM39B, TMEM40, TMEM41A, TMEM42, TMEM52, TMEM87B, TMEM91, TMPRSS12, TMPRSS5, TNFRSF1A, TNFRSF8, TNFSF10, TNKS2, TNNT3, TNPO1, TNRC6A, TOMM34, TOP3B, TOR1AIP1, TOR2A, TOX, TOX3, TPP2, TPR, TRAF3, TRAF3IP2, TRDMT1, TRIM33, TRIM35, TRIM37, TRIM4, TRIM45, TRIM46, TRIM55, TRIM68, TRIP4, TRIQK, TRMO, TRMT1, TRMT10B, TRMT11, TRMT13, TRMT2A, TRMU, TRNT1, TRUB1, TSC2, TSEN15, TSFM, TSKS, TSN, TSPYL2, TSSK3, TSSK4, TTBK1, TTC12, TTC14, TTC17, TTLL11, TTLL12, TTPAL, TTYH1, TUBA8, TULP3, TUT4, TVP23A, TWNK, TXLNG, TXNDC5, TYRO3, TYW3, TYW5, UAP1, UBA2, UBA52, UBE2R2, UBE2U, UBL7, UBN2, UBR7, UBXN6, UCK1, UCP3, UEVLD, UFC1, UFL1, UFM1, UFSP2, ULK3, UNC13C, UNC79, UNKL, UPF2, UQCC3, URB1, URB2, URI1, USF3, USP20, USP27X, USP35, USP37, USP40, USP44, USP48, USP49, USP51, USPL1, UTP11, UTP15, UTP20, UTP3, VAMP1, VAMP2, VDR, VEGFB, VEZT, VOPP1, VPS13C, VPS13D, VPS33B, VPS37D, VPS51, VRK1, VTCN1, VWA5B2, VXN, WAC, WASHC5, WBP2NL, WDR38, WDR4, WDR55, WDR59, WDR5B, WDR64, WDR74, WDR83, WDR89, WDR97, WFIKKN2, WIF1, WIPF2, WNK2, WNK3, WNT8B, WSB1, WT1, XKR5, XKR8, XKR9, XPA, XPC, XPO1, XPO4, XPO7, XRCC2, XRCC3, YARS2, YBX2, YBX3, YJU2B, YME1L1, YPEL4, YTHDC2, YTHDF3, ZBED8L, ZBTB24, ZBTB25, ZBTB26, ZBTB33, ZBTB41, ZBTB43, ZBTB44, ZC2HC1C, ZC3H12B, ZC3H14, ZC3HAV1, ZCCHC10, ZCCHC9, ZCRB1, ZCWPW2, ZDBF2, ZDHHC24, ZFAND1, ZFP1, ZFP92, ZFYVE16, ZFYVE19, ZHX3, ZKSCAN7, ZMAT4, ZMYM1, ZMYM4, ZNF10, ZNF140, ZNF146, ZNF165, ZNF175, ZNF182, ZNF189, ZNF19, ZNF197, ZNF205, ZNF213, ZNF215, ZNF227, ZNF23, ZNF268, ZNF275, ZNF280B, ZNF280C, ZNF283, ZNF329, ZNF343, ZNF346, ZNF354A, ZNF358, ZNF367, ZNF382, ZNF404, ZNF408, ZNF461, ZNF527, ZNF554, ZNF566, ZNF567, ZNF572, ZNF584, ZNF596, ZNF597, ZNF619, ZNF622, ZNF624, ZNF630, ZNF638, ZNF639, ZNF648, ZNF660, ZNF706, ZNF771, ZNF782, ZNF786, ZNF789, ZNF804A, ZNF81, ZNF852, ZNF875, ZRANB2, ZSCAN1, ZSCAN16, ZSCAN32, ZSWIM7, ZWILCH, ZYG11A

Column: Table6.xlsx-3-gene_symbol
Genes (1031): A1BG, AADAC, AADAT, ABAT, ABCB4, ABCC11, ABCC2, ABCC3, ABCC6, ABCD1, ABCD3, ABCG5, ABCG8, ABHD11, ABHD14B, ABHD15, ABHD3, ABHD5, ABHD6, ABTB2, ACAA1, ACAA2, ACAD10, ACAD11, ACAD8, ACADL, ACADM, ACADS, ACADVL, ACAT1, ACAT2, ACKR5, ACMSD, ACO1, ACOT12, ACOX1, ACOX2, ACOX3, ACSL1, ACSL4, ACSM3, ACSM5, ACSS2, ACSS3, ACVR1C, ADAMTS13, ADGRE1, ADH4, ADHFE1, ADI1, ADIPOR2, ADK, ADRA1A, ADSS1, AFMID, AFP, AGFG2, AGMAT, AGMO, AGPAT2, AGPAT3, AGT, AGTRAP, AGXT, AGXT2, AHCY, AHSG, AIF1, AIFM1, AIFM2, AIG1, AK2, AKR1A1, AKR1C3, AKR1D1, AKR1E2, AKR7A2, ALAD, ALAS1, ALB, ALDH1L1, ALDH2, ALDH4A1, ALDH5A1, ALDH6A1, ALDH7A1, ALDH8A1, ALDOB, ALG12, AMACR, AMBP, AMFR, AMN, ANGPTL3, ANGPTL6, ANGPTL8, ANO2, ANTKMT, AOC2, APBB1IP, APEH, APMAP, APOA1, APOA2, APOA5, APOB, APOC1, APOC2, APOC3, APOC4, APOE, APOF, APOH, APOM, APOOL, APRT, AQP11, AQP9, AREL1, ARG1, ARHGEF16, AS3MT, ASAH2, ASB13, ASCL1, ASGR2, ASL, ASMTL, ASPDH, ASPG, ASS1, ATF5, ATP13A3, ATP2B2, ATP5F1B, ATP5F1D, ATP5F1E, ATP5MC1, ATP5MC3, ATP5MF, ATP5PF, ATP7B, ATRN, B2M, B3GALT4, B4GALT7, BAAT, BAIAP2L1, BAIAP2L2, BCKDHA, BCKDHB, BCL2L14, BCO1, BCO2, BDH1, BDH2, BHMT, BHMT2, BIRC5, BLOC1S1, BLVRB, BMP10, BNIP3, BPHL, BRI3BP, BSG, BTNL2, C1QBP, C1RL, C2, C3, C4BPA, C4BPB, C8A, C8B, C8G, C9, CA5A, CA6, CACNG4, CALB2, CALML4, CALY, CASP6, CAT, CBR3, CCDC152, CCL16, CCL3, CCR3, CCS, CD177, CD200R1L, CD209, CD300A, CD5L, CDA, CDADC1, CDC50B, CDHR1, CDHR2, CDHR5, CDIPT, CDK18, CDT1, CDX1, CEBPE, CENPM, CENPP, CENPX, CFB, CFHR5, CFI, CHCHD5, CHD1L, CHDH, CHKA, CHN2, CHPT1, CHST13, CIAO2A, CIDEB, CIMIP3, CITED4, CLDN14, CLDN2, CLEC4F, CLEC4G, CLPP, CLTRN, CLU, CLUH, CLYBL, CMBL, CMPK2, CMTM6, CNDP2, COL18A1, COLEC10, COMT, COPE, COQ8A, COX5A, COX8A, COXFA4, CP, CPB2, CPN1, CPN2, CPS1, CPT2, CPTP, CRAT, CRB3, CREB3L3, CREG1, CRELD1, CRH, CRLF2, CROT, CRP, CRYBG2, CRYZ, CSAD, CTH, CTNS, CTSG, CTSS, CTSZ, CTXND1, CUX2, CXCL10, CXXC5, CYB5A, CYC1, CYP1A2, CYP21A2, CYP2A13, CYP2A7, CYP2C18, CYP2E1, CYP2J2, CYP2U1, CYP3A4, CYP4A11, CYP51A1, CYP7A1, CYP8B1, DBI, DCAF11, DDAH1, DDT, DECR1, DENND5B, DEPDC7, DERA, DGAT1, DHCR7, DHDH, DHRS4, DHRSX, DHTKD1, DIO1, DMAP1, DMGDH, DMTN, DNAJA3, DNAJC22, DNASE1L3, DNASE2B, DPYS, DSG1, EBI3, EBP, ECE2, ECHDC1, ECHDC3, ECHS1, ECI2, EEPD1, EHHADH, EIF4EBP2, ELANE, ELOVL6, EMC9, ENDOG, ENO3, ENTPD5, ENTPD8, EPHX1, EPS8L3, EPX, ERG28, ERLIN1, ERP29, ERRFI1, ESPN, ETFA, ETFB, ETFDH, ETNPPL, ETV7, EXOC3L2, EXOC3L4, EXOSC5, F10, F11, F12, F13B, F2, F7, F9, FAAH, FABP1, FABP2, FADS6, FAH, FAHD1, FAHD2A, FASN, FBP1, FCN2, FCRLB, FDFT1, FDPS, FDX1, FDXR, FETUB, FGA, FGB, FGF21, FGF23, FGG, FGGY, FH, FKBPL, FLAD1, FMO1, FMO3, FMO5, FNDC10, FNDC4, FOXH1, FOXRED1, FRK, FRMD1, FRRS1, FTCD, FTL, FUOM, FXYD1, FYB1, FYB2, FZD5, G6PC1, GABRB3, GALK1, GAST, GATD3, GBA3, GBE1, GBP1, GC, GCDH, GCGR, GCH1, GCHFR, GCKR, GCLC, GCLM, GCSH, GDF2, GDI2, GET3, GGCX, GGH, GIMAP4, GK, GLDC, GLOD5, GLUD1, GLUL, GLYCTK, GNAT1, GNE, GNG2, GNPTG, GOLT1A, GOT1, GOT2, GP9, GPAA1, GPAM, GPD1, GPR156, GPR31, GPR35, GPR39, GPR82, GPRC5C, GPT, GPX3, GRHPR, GRINA, GRN, GRTP1, GSC, GSS, GSTK1, GSTP1, GSTT2B, GSTZ1, GUCD1, GUK1, GYG2, GYS2, H2AJ, HAAO, HABP2, HACL2, HADH, HADHA, HADHB, HAGH, HAL, HAO1, HAO2, HAPLN4, HCAR1, HDAC11, HDGF, HDHD3, HDHD5, HFE, HGD, HGFAC, HGSNAT, HIGD2A, HILPDA, HINT1, HINT2, HJV, HMGB3, HMGCL, HMGCLL1, HMGCR, HMGCS1, HMGCS2, HNF1A, HNF4A, HOGA1, HOMER2, HPD, HPN, HPX, HRG, HSD17B13, HSD17B14, HSD17B4, HSD17B6, HSD3B7, HSDL2, HYI, HYKK, IDH1, IDI1, IFNLR1, IGFALS, IGFBP2, IGFBP4, IL13, IL34, IL6R, IMMP2L, IMP3, INHBA, INHBC, INHBE, INSIG1, IQGAP2, IRF3, ISG15, ISOC2, ITGAM, ITIH1, ITIH2, ITIH3, ITIH4, ITPKA, IYD, IZUMO1, KCNJ10, KCNT2, KHK, KISS1, KLF15, KLHL40, KLKB1, KLRD1, KLRF1, KMO, KNG1, KYAT1, KYNU, LAMP2, LBHD2, LDHA, LDHD, LDLR, LEAP2, LECT2, LENEP, LGALS4, LGMN, LHX2, LIPA, LIPC, LITAF, LMAN1, LMF1, LONP1, LONP2, LPGAT1, LRG1, LRRC24, LSS, LY86, LYRM4, MACROD1, MAD2L2, MAFB, MAN2A1, MAP2K2, MAPK9, MASP2, MBNL3, MCEE, MCFD2, MCOLN1, MCRIP2, MEFV, MEGF9, MEIOB, METTL26, METTL27, MGAM, MIA2, MIEN1, MIF, MIGA2, MIMS2, MIOX, MLXIPL, MLYCD, MMP24, MMP24OS, MMP8, MMP9, MOCS2, MOGAT3, MPC1, MPO, MPST, MRPL12, MRPL14, MRPL2, MRPL28, MRPL41, MRPS24, MRPS25, MRPS33, MRPS34, MSMO1, MSR1, MSRA, MT1E, MT2A, MTARC1, MTARC2, MTFP1, MTHFS, MTRES1, MTTP, MVD, MVK, MYO5B, NADK, NADK2, NAGS, NAPRT, NAXD, NCBP2AS2, NCEH1, NCLN, NDRG2, NDUFA3, NDUFAF8, NDUFB11, NDUFB2, NDUFS6, NDUFS8, NDUFV1, NECAB2, NEFH, NEIL3, NETO2, NEU2, NGEF, NGFR, NHERF1, NIPSNAP1, NIT1, NIT2, NKG7, NMRK1, NNMT, NNT, NOTUM, NPC1L1, NPL, NPY2R, NQO2, NR1H3, NR1H4, NR1I2, NR1I3, NR2F6, NRAP, NSDHL, NSMF, NUCB1, NUDT19, NUDT8, NUF2, OAF, OGFOD3, OIT3, ONECUT2, OOEP, OTC, OTUB2, P4HB, PACSIN3, PAFAH2, PAH, PANK1, PAPSS2, PAQR7, PAQR9, PARK7, PBLD, PC, PCBD1, PCBD2, PCDHAC2, PCK1, PCK2, PCSK4, PCYOX1, PCYT2, PDCD1LG2, PDE6C, PDIA4, PDK4, PDXK, PDXP, PDZK1, PEBP1, PECR, PEMT, PEX11A, PEX11G, PFKFB1, PFKFB3, PGLYRP2, PGRMC1, PHB1, PHYHD1, PHYHIPL, PINK1, PIPOX, PKLR, PLA2G12B, PLA2G7, PLBD2, PLEKHG6, PLG, PLIN5, PLVAP, PM20D1, PNKD, PNPLA3, PNPLA7, PNPO, PON1, POP7, PPARA, PPDPFL, PPIF, PPP1R17, PPP1R1A, PRADC1, PRAP1, PRDX1, PRDX3, PRELID1, PRKCB, PRKCG, PROB1, PROC, PRODH2, PROS1, PROSER2, PRXL2A, PSAP, PSEN2, PSMB9, PTER, PTGES2, PTGR2, PXMP2, QDPR, QPRT, QSOX1, RASD1, RBKS, RBP1, RBP2, RBP4, RCL1, REEP6, RGN, RGR, RGS14, RGS16, RHBG, RIDA, RILP, RMDN3, RNASE4, RNASET2, RNF128, RNLS, RORC, RPRML, RTN4R, RTP3, RUBCNL, RXRA, S100A8, S100A9, SAA1, SAMD3, SARDH, SARM1, SAT2, SAXO5, SBK1, SC5D, SCAMP5, SCLY, SCN1B, SCN4A, SCN8A, SCP2, SCRN3, SCT, SDCBP2, SDHA, SDHAF1, SDHAF2, SDHB, SDHC, SDHD, SDS, SEBOX, SEC16B, SECTM1, SELENOO, SELENOP, SEPHS2, SERPINA1, SERPINA11, SERPINA3, SERPINA4, SERPINA5, SERPINA6, SERPINA7, SERPINC1, SERPIND1, SERPINF2, SESN2, SFXN2, SFXN5, SGK2, SH2B2, SHBG, SHISAL2A, SHMT1, SHMT2, SHPK, SIGMAR1, SIL1, SIRT3, SLAMF6, SLC10A1, SLC10A3, SLC13A3, SLC13A5, SLC15A1, SLC16A4, SLC16A7, SLC17A1, SLC17A2, SLC17A3, SLC19A1, SLC19A2, SLC1A4, SLC22A10, SLC22A16, SLC22A2, SLC23A1, SLC25A1, SLC25A10, SLC25A13, SLC25A15, SLC25A18, SLC25A25, SLC25A30, SLC25A39, SLC25A42, SLC25A47, SLC25A48, SLC25A53, SLC26A1, SLC26A8, SLC27A2, SLC27A5, SLC29A2, SLC2A2, SLC35D1, SLC37A4, SLC38A4, SLC39A11, SLC39A14, SLC39A3, SLC41A2, SLC46A1, SLC5A9, SLC67A1, SLC68A1, SLC6A1, SLC6A11, SLC6A13, SLC6A20, SLC7A2, SLCO1A2, SLCO1B3, SLCO2B1, SLURP2, SMCR8, SMOC1, SMPD1, SOAT2, SOD1, SOD2, SORD, SOWAHA, SPHK2, SPIC, SPNS3, SPP1, SPP2, SPR, SPSB4, SPTA1, SPX, SQLE, SQSTM1, SRD5A2, SREBF2, ST8SIA5, STAB2, STARD10, STARD4, STBD1, STEAP2, STEAP3, STK16, STRC, STRIP2, STS, SUCLG1, SUCLG2, SUCNR1, SUGCT, SULT1B1, SURF1, SYCP1, TAF10, TARBP2, TAS1R1, TAT, TCEA3, TDO2, TDRD15, TECR, TECRL, TFAP2B, TFR2, THAP4, THEM6, THNSL2, THOP1, TICAM1, TIMCC, TIMM13, TKFC, TM4SF4, TM4SF5, TM6SF2, TM7SF2, TMEM120A, TMEM135, TMEM139, TMEM143, TMEM150B, TMEM169, TMEM187, TMEM205, TMEM256, TMEM53, TMEM63B, TMEM82, TMEM86B, TMEM92, TMPRSS6, TMUB1, TOM1L1, TOR1B, TP53I13, TPMT, TRANK1, TREH, TRIB3, TRIM14, TRIM25, TRPV1, TSACC, TSPAN33, TSPYL5, TST, TTC36, TTC38, TTN, TTPA, TTR, TTYH2, TUBA4A, TUFM, TULP2, TXNDC12, TXNRD2, TYSND1, UGP2, UGT1A6, UPB1, UQCC2, UQCRFS1, URAD, UROC1, USP18, VIPR1, VKORC1, VTN, VWA8, VWCE, WBP1, WDR81, WEE2, WNT9B, XAF1, XPNPEP2, XYLB, XYLT2, YIF1A, ZBP1, ZMYND15, ZNF488, ZNRF2, ZP2
